Source: Rummagene, which extracts columns of genes from supplementary tables. Genes are given as human symbols even where the study used another organism, and not in the table's order.

Genes (12): KIR2DL2, KIR3DS1, KIR2DS3, KIR2DS5, KIR3DL1, KIR2DL4, KIR2DL3, KIR2DL1, KIR2DS2, KIR2DS1, KIR2DS4, KIR3DL2
Column: 125_2025_6520_MOESM1_ESM.pdf-5-KIR

Paper: PMC12594725
